Paper: PMC12148182
Gene lists read by software from the paper's tables and supplementary files (Rummagene). Names were converted to human gene symbols, whatever the organism studied; row order is not kept.

Column: pone.0324209.s003.xlsx-Sheet1-Unnamed_5; pone.0324209.s005.xlsx-Table_S1-Unnamed_5
Genes (483): GCNT2, COLQ, SP5, CRELD2, LTBP1, TM4SF1, SEC14L6, SASH1, OIT3, ERG, TSKU, KIRREL1, ANGPTL8, KLHL11, ITGA6, GJA5, SLC9A9, HHIP, TP53I11, CLEC2B, ZNF503, COL1A2, FBP1, INSIG1, NECTIN1, SLC16A9, ASAP2, FGFR2, PEA15, PPP1R14B, ADAMTS4, GOT1, PHLDA1, VCAM1, CPXM1, TCP11L2, NPR3, HEPH, PKDCC, DOP1B, GAS1, MT-ND6, WEE1, EPHA6, SRGAP1, NR4A1, SYSRN, FLT1, HIC1, MCHR1, USP2, ADAMTS5, ITGA10, ARHGAP20, NUDT16, FGF23, TGFBR3, CCDC86, CHST7, P4HA1, KANK2, RNF212B, MYCT1, FOXO3, ID1, CD276, XPR1, TMEM132E, GPM6A, SLC19A2, CLDND2, VWA5A, ANGPTL4, ADGRG6, AKT3, KDR, SOX7, CXCL3, APOBEC2, KRABD2, CRYBG3, THBS2, ECM2, GAR1, BMP6, NDST1, ITPR1, TSPO2, CAPN2, SLC2A1, CXCL10, RASIP1, ERO1B, NCEH1, EVI5, LAMB3, SLC45A3, SOHLH2, BIN1, PPP1R15A, SNX2, SIGLEC1, FAR2, PDK4, CLDN5, IFITM2, ADAMTS2, HEXIM2, CALCRL, ATP2C2, HSPG2, TNXB, BMPER, SLC25A45, PLXDC2, ELOVL5, MEST, CDH5, TSHZ3, ETV4, CREG2, TMT1B, MERTK, CDKL5, VSTM5, DHX33, PLIN2, NDFIP2, TUBB6, PLIN3, GNB3, CYP7A1, RTN4RL1, FMOD, CXCL8, RBM24, MYBPC2, CES3, PARD6B, FBXO32, MYCL, TRPM7, KCTD12, CREB3L3, BCL6B, SESTD1, LAMA4, ZNF521, FMNL2, TFPI, DDIT4L, ADAM12, MAP1A, FBN1, TNRC6A, STARD13, SLC9B2, FILIP1L, EGR1, BATF2, LGALS4, ABCB11, MEF2C, PIEZO1, RFLNA, ANGPT2, TGIF2, MANF, EMP1, ERO1A, FITM2, RELN, NEDD4, GK, SLC5A3, AOC3, MICALL2, IGF1R, COL5A2, PLEKHG1, CCDC80, COL27A1, GSTO1, CAMK1G, SLC7A8, BAMBI, JPH1, FOLR3, APOLD1, CREB5, GADD45A, TENM4, MFSD2A, NRP2, ZNF395, FOSB, OXCT1, TNFRSF12A, SNTB2, SLC40A1, ACSL4, RIPPLY3, CEBPB, VSIG10L, USP27X, TP53INP2, MTCL1, RIN2, PYGO1, ADGRL4, STXBP1, MPC1, NUAK1, SDC3, PROX2, EGR2, SMAD3, FOXA2, SNX30, HES1, FZD6, RXRG, MT-CO2, UNC5C, PCDHGA2, MSMB, RASGRP3, ARHGAP22, GFOD1, FAM167A, S1PR1, CAVIN2, SAXO6, THBS1, TULP3, FNIP1, SULT1C3, CHSY3, GUCY2D, STEAP4, ACKR3, XBP1, TOR1AIP1, RAP1GAP, HBEGF, NCOA7, IRF6, TFRC, PLCXD1, SORT1, MYRIP, DHRS1, YEATS2, ATAD2, TCF4, UNC5CL, FOXP1, PLCB1, MOB3C, DUSP5, LANCL3, PABPC4L, ILDR2, EDN1, HTRA3, RGMB, AUTS2, PELI1, NHLRC2, RASSF4, NAB2, SLC2A13, RNASE12, DLK1, HECW2, ICAM1, SLC22A7, COG3, IL33, SULT1C2, CTPS1, PI15, PHACTR2, ACOT12, PDE3A, STON1, MRC1, CSRP2, CTNNAL1, CACNA2D3, P4HA2, DLL4, MAP4K3, CLEC14A, WWTR1, SVIL, RAPGEF5, AFAP1L1, SOX17, FGD5, ITPKB, ACER2, PECAM1, SGK2, PVR, CDC42EP5, MET, CASTOR2, RAB20, AVPR1A, CCDC112, DENND4A, PTPN14, ABHD1, MT2A, GRIN2C, PTGS2, SYNM, NHLRC3, APOA4, AKAP4, JAK1, CD93, PLCG2, TRAK2, STC1, APLNR, SPRY4, CCBE1, LUZP1, TMEM169, PHAF1, ATP10D, BHMT, CCN2, NR1D1, CHST15, FBXL3, KLHL21, ACSL1, DIPK2A, CAVIN1, MRPS25, LAMC1, UNC79, CD70, MKNK1, IL10RA, ZSCAN2, APLN, GPD1L, ABCG1, SMAD9, CREB3L1, CEBPD, DNAJC30, MAB21L3, PCDH17, ASZ1, STAB2, RAPH1, MYO7A, COL4A1, ACACB, NCS1, ATP8B1, TMEM37, EHD4, ACBD6, NOS2, SEMA3F, H2AC6, CLMN, ARG2, CEP152, FZD4, DHODH, GDF15, FOS, ITIH5, IGFBP1, KCNT2, PLA2G4A, HSPA6, MMP14, SEC14L5, TTBK1, RALB, G0S2, ADAMTS1, ALDH1A3, BMP2, IGFBP3, LRRC58, GEM, MMRN2, LYPD6, ZNF821, SLC35B1, WSCD1, CNKSR3, GRB7, MTERF2, SEMA6B, ACBD5, ASPN, GPC6, H1-2, FAM13C, ECSCR, INHBA, LOXL2, PRKAA2, TTC7A, IL17RE, SHROOM4, CIART, SCAND1, EFNB2, SLC51B, PTPRD, ALOX15B, TXNL4B, NNMT, KIT, PEAK1, APOD, TIMP3, SLC22A5, TP53INP1, SEMA3E, POSTN, KRT18, CLIC4, ENAH, MT1A, ZNF423, CEMIP2, MNMIP1, LRFN4, NEMP1, PCDHGC3, SHB, PELI2, CAV2, RNF103, NRCAM, FOLR1, TLNRD1, NXPH4, NR6A1, TANGO2, CNRIP1, TUBA1A, HOPX, ADM, GSDMB, RNF125, PLEK, SESN2, PCDH12, FOXRED2, CCL2, HTR2B, PCDH7, PDE4B, P2RX4, RASGEF1B, NRP1, ASAH2, LINGO1, ROR1, NOVA2, PC, ENDOD1, SIRAL2, SHISAL1, PPL, ANKRD37, NOPCHAP1, PTGIS, ENPP6, RNASE13

Column: pone.0324209.s005.xlsx-TableS4-Supplementary_Table_S4; pone.0324209.s006.xlsx-Sheet1-Supplementary_Table_S4
Genes (157): GFOD1, ERO1A, ARG2, MCHR1, CLEC14A, PLCG2, PTGS2, ADAMTS4, CD93, H1-2, CLDN5, ADAMTS5, FGF23, CCL2, ADAM12, LAMB3, CREB5, CEBPD, NDST1, CAMK1G, BIN1, NDFIP2, CDH5, DUSP5, RALB, OIT3, CTPS1, ACSL4, CYP7A1, ICAM1, CREB3L3, SMAD3, RIN2, EDN1, COL4A1, FBP1, APLN, FOSB, GNB3, LOXL2, KDR, MMP14, GAS1, ANGPT2, CXCL10, COL1A2, SLC40A1, RASGEF1B, NEDD4, GPC6, FOXA2, NRP1, ETV4, FZD6, IGF1R, IGFBP1, LRFN4, KIT, LAMC1, BAMBI, PLA2G4A, ACER2, ACKR3, ENPP6, MET, ACSL1, MT1A, CDKL5, CXCL8, GRB7, DLL4, MANF, IL10RA, BCL6B, FOS, SLC16A9, CIART, CAVIN1, ANGPTL4, NRP2, ID1, ACOT12, P4HA1, FOXO3, PLCB1, IRF6, ABCG1, ABCB11, THBS1, APLNR, DLK1, FMOD, GUCY2D, NRCAM, PECAM1, LTBP1, EFNB2, CACNA2D3, BMP6, NOS2, EGR1, CRELD2, GOT1, PKDCC, FLT1, CEBPB, ERO1B, POSTN, MYO7A, SORT1, FBN1, AVPR1A, ADM, FZD4, CXCL3, ADAMTS2, CCDC112, CHST15, EGR2, ITGA6, CTNNAL1, IGFBP3, COL27A1, PTGIS, PC, CAV2, TFPI, MEF2C, AKT3, TUBA1A, CD276, PTPN14, HBEGF, ALOX15B, FGFR2, ASPN, MT-CO2, BMP2, SNX2, ITPKB, JAK1, CCN2, LRRC58, MSMB, LAMA4, ITPR1, ADAMTS1, ITGA10, HEPH, FITM2, INHBA, CREB3L1, MRC1, PRKAA2, COL5A2, SIRAL2, GRIN2C

Column: pone.0324209.s005.xlsx-TableS4-Unnamed_1; pone.0324209.s006.xlsx-Sheet1-Unnamed_1
Genes (155): BMP6, RAP1GAP, NR1D1, P4HA2, FOXO3, GOT1, ICAM1, EGR1, PRKAA2, EDN1, CHST7, KDR, ZNF821, MT-ND6, SASH1, VCAM1, THBS2, MANF, EPHA6, PLA2G4A, SPRY4, CXCL3, LOXL2, COL1A2, CAVIN2, CDH5, PTPRD, SOX7, GJA5, JAK1, HSPG2, MRC1, DLL4, ELOVL5, SLC22A5, COL4A1, STAB2, ROR1, NEDD4, UNG, SLC45A3, ANGPTL8, COL5A2, MMRN2, IGFBP3, FZD4, SAXO6, FOSB, SESN2, CEP152, IL33, TULP3, LAMB3, TNXB, P4HA1, SMAD9, SEMA6B, ITGA10, SLC40A1, EGR2, RELN, CAVIN1, EFNB2, STXBP1, INSIG1, RASGRP3, ADAMTS2, MT-CO2, MEST, GAR1, SEMA3F, HHIP, ACSL4, NAB2, ASAH2, WWTR1, IGFBP1, MMP14, HES1, GNB3, ITGA6, PC, PECAM1, NR4A1, APLNR, FZD6, TFRC, SNX2, PLIN2, FGFR2, SOHLH2, POSTN, LAMA4, CCN2, TCF4, SMAD3, FOS, NOS2, MET, TMEM37, CLDN5, SOX17, SORT1, PDE3A, FMOD, ADM, KIT, CYP7A1, PTGS2, TGIF2, PLCB1, LAMC1, DHODH, CREB3L1, XBP1, NRP2, PDK4, SLC51B, SDC3, GADD45A, TIMP3, ERO1B, SLC22A7, CD70, NRP1, MT2A, CXCL8, SLC2A13, WSCD1, SNTB2, THBS1, CREB3L3, ATP8B1, XPR1, BMP2, SEMA3E, CREB5, FGD5, BMPER, FLT1, PLIN3, LTBP1, CXCL10, MYRIP, CALCRL, PLEK, PLCG2, FBN1, P2RX4, MFSD2A, CEBPD, CCL2, NRCAM, IGF1R, TUBB6
